Paper: PMC8787159
Gene lists read by software from the paper's tables and supplementary files (Rummagene). Names were converted to human gene symbols, whatever the organism studied; row order is not kept.

Column: DataSheet_1.docx-0-Characteristics
Caption: the “ggfortify” package was performed, and the outliers were excluded (GSM4219698 and GSM4219730) ( **Supplementary Figure 1**)  Click here for additional data file
Genes (85): MCM2 TEDC2 VSIG2 CENPN GALNT12 ORC6 CDK1 FAM3B TSPAN6 CEACAM5 KIF2C CCNB2 TPX2 KIF23 IQGAP3 KIFC1 FANCI TMPRSS2 SPAG5 SLC35C1 CDCA8 H2BC13 BIRC5 TRNP1 PCDH1 FEN1 CYP3A5 ARHGAP11A KIF11 GPD1L FOXM1 PRC1 FUT2 MCM4 CLDN7 RAD51AP1 PLK1 UBE2T SH3BGRL2 CEP55 KNL1 MUC1 AURKB CDC6 MAD2L1 ZWINT CKS1B CENPA RRM2 TTK KIF18B HOXB7 CENPF BUB1 H2AC11 NUSAP1 CDCA3 B3GNT3 DEPDC1 NRTN NEK2 MYBL2 SYNGR1 KPNA2 ASPM TJP3 ADGRF1 DLGAP5 AURKA UBE2C CDCA5 CEACAM6 ANLN BARX2 TOP2A OMP KNSTRN PAX9 GCHFR RFC4 GINS2 CAPN5 ELF3 CENPE TROAP
